Paper: PMC9853159
Gene lists read by software from the paper's tables and supplementary files (Rummagene). Names were converted to human gene symbols, whatever the organism studied; row order is not kept.

Column: Table2.XLSX-Sheet1-Hypoxia_Gene
Caption: Click here for additional data file
Genes (200): ACKR3, ADM, ADORA2B, AK4, AKAP12, ALDOA, ALDOB, ALDOC, AMPD3, ANGPTL4, ANKZF1, ANXA2, ATF3, ATP7A, B3GALT6, B4GALNT2, BCAN, BCL2, BGN, BHLHE40, BNIP3L, BRS3, BTG1, CA12, CASP6, CAV1, CAVIN1, CAVIN3, CCN1, CCN2, CCN5, CCNG2, CDKN1A, CDKN1B, CDKN1C, CHST2, CHST3, CITED2, COL5A1, CP, CSRP2, CXCR4, DCN, DDIT3, DDIT4, DPYSL4, DTNA, DUSP1, EDN2, EFNA1, EFNA3, EGFR, ENO1, ENO2, ENO3, ERO1A, ERRFI1, ETS1, EXT1, F3, FAM162A, FBP1, FOS, FOSL2, FOXO3, GAA, GALK1, GAPDH, GAPDHS, GBE1, GCK, GCNT2, GLRX, GPC1, GPC3, GPC4, GPI, GRHPR, GYS1, HACL2, HAS1, HDLBP, HEXA, HK1, HK2, HMOX1, HOXB9, HS3ST1, HSPA5, IDS, IER3, IGFBP1, IGFBP3, IL6, INHA, IRS2, ISG20, JMJD6, JUN, KDELR3, KDM3A, KIF5A, KLF6, KLF7, KLHL24, LALBA, LARGE1, LDHA, LDHC, LOX, LXN, MAFF, MAP3K1, MIF, MT1E, MT2A, MXI1, MYH9, NAGK, NCAN, NDRG1, NDST1, NDST2, NEDD4L, NFIL3, NOCT, NR3C1, P4HA1, P4HA2, PAM, PCK1, PDGFB, PDK1, PDK3, PFKFB3, PFKL, PFKP, PGAM2, PGF, PGK1, PGM1, PGM2, PHKG1, PIM1, PKLR, PKP1, PLAC8, PLAUR, PLIN2, PNRC1, PPARGC1A, PPFIA4, PPP1R15A, PPP1R3C, PRDX5, PRKCA, PYGM, RBPJ, RORA, RRAGD, S100A4, SAP30, SCARB1, SDC2, SDC3, SDC4, SELENBP1, SERPINE1, SIAH2, SLC25A1, SLC2A1, SLC2A3, SLC2A5, SLC37A4, SLC6A6, SRPX, STBD1, STC1, STC2, SULT2B1, TES, TGFB3, TGFBI, TGM2, TIPARP, TKTL1, TMEM45A, TNFAIP3, TPBG, TPD52, TPI1, TPST2, UGP2, VEGFA, VHL, VLDLR, WSB1, XPNPEP1, ZFP36, ZNF292

Column: Table4.XLSX-Supplementary_Table_S4-Gene
Caption: Click here for additional data file
Genes (12): ABCA4, ACTG2, CHMP4C, CORT, CYFIP2, DKK1, DLX2, GFPT2, KCNJ3, KLK1, NRXN1, RASGRP2

Column: Table3.XLSX-Supplementary_Table_S3-gene
Caption: Click here for additional data file
Genes (73): ACTA2, ACTG2, AEBP1, AIM2, ALPL, AMBN, ANGPTL2, AOC2, APCDD1, BAMBI, BMP7, BMP8B, C1QTNF3, CA3, CCDC3, CGREF1, CHMP4C, CHST13, COL11A1, COL11A2, COL14A1, COL22A1, COL24A1, COL3A1, COL8A2, CORT, CPE, CPNE5, CYFIP2, DLX3, DLX4, DMP1, EFHD1, EGFL6, FAP, FLNC, FOLR1, FXYD6, GALNT14, GAS1, GNG4, GYG2, IBSP, IFITM5, ISLR, ITGA11, KAZALD1, LGR6, LOXL1, MEPE, MFAP4, MLC1, MSC, OPN3, P4HA3, PANX3, PCOLCE2, PDGFD, PHOSPHO1, POSTN, PYGM, RAMP1, RCOR2, RHBDL2, SATB2, SLC36A2, SLC8A3, SMPD3, SOST, SP7, TAGLN, THBS2, WIF1
